Paper: PMC11381742
Gene lists read by software from the paper's tables and supplementary files (Rummagene). Names were converted to human gene symbols, whatever the organism studied; row order is not kept.

Column: jitc-12-9-s001.docx-0-TLS-50_signature
Genes (46): ARHGAP4, ARHGAP45, ARHGAP9, ARHGEF1, ATP2A3, BLK, CCL19, CCL21, CD19, CD22, CD37, CD52, CD53, CD79A, CD79B, CORO1A, CR2, CXCL13, CXCR4, DEF6, EVL, FCRL3, FDCSP, HLA-DQA1, HLA-DQB1, INPP5D, LIMD2, LTB, LTF, MS4A1, NCF1, OGA, POU2AF1, PTPN6, RAC2, RASAL3, RASGRP2, RNASET2, SPIB, TBC1D10C, TMC8, TMSB4X, TNFRSF13C, TRAF3IP3, TRAF5, TXNIP

Column: jitc-12-9-s001.docx-1-Gene_Symbol_E3_candidates
Genes (71): APAF1, BARD1, BAZ1B, BIRC2, BMI1, BRAP, BTRC, CDC20, CHFR, CIAO1, E4F1, ENC1, FANCL, FBH1, FBXL12, FBXL17, FBXO11, FBXW11, FBXW2, FBXW7, FBXW8, FZR1, HACE1, HERC1, HERC5, HUWE1, IRF2BP1, KEAP1, LITAF, MDM2, MID2, MYCBP2, PAFAH1B1, PLAA, PRC1, PRKN, RACK1, RAD18, RAE1, RAG1, RAPSN, RBBP6, RBCK1, RCHY1, RING1, RLIM, RNF2, SALL1, SALL2, SIAH1, SIAH2, SKP2, STRN4, STUB1, TAF5, TBL1X, TBL1XR1, TEP1, TMF1, TOPORS, UBE4B, UBR5, UHRF2, VHL, WDR12, ZBTB11, ZER1, ZFP91, ZMIZ1, ZMYND8, ZYG11B

Column: jitc-12-9-s001.docx-2-Gene
Genes (7): CXCL13, GAPDH, HIF1A, NFKB1, NFKB2, POU5F1, SP1
